Paper: PMC9908994
Gene lists read by software from the paper's tables and supplementary files (Rummagene). Names were converted to human gene symbols, whatever the organism studied; row order is not kept.

Column: Table5.XLSX-Supplemental_Table_S1-Unnamed_3
Caption: Click here for additional data file
Genes (937): RPS6KA3, PGD, CDK5, PDCD4, EIF4EBP1, HIF1A, PALLD, PPARGC1A, CD40LG, SLC2A14, PARP2, MSH5, PRKAA2, ENO1, ATM, MT1A, SOD1, IL22, THBS1, TWIST1, CCNI, TOP3A, HIPK2, PEA15, GSTA1, TXNRD2, STING1, IL6R, RELA, JAK2, XRCC2, ITGB6, SLC22A2, AATF, SNAI2, RB1, XAF1, CCL25, ERBB3, FAN1, SDHB, SOX17, STK17A, ROR2, CCN1, NEIL2, CREB1, EPCAM, PPP2R2A, CAMK2D, MMP9, TBCE, MAP3K7, DOK2, SLC3A2, HSPA1A, ZNF93, PRKAB1, RAB25, TMEM97, E2F1, XIAP, SLC22A1, RPS6KB1, TXNDC17, RAD52, SNAI1, POLB, TP73, AKT2, TEAD4, USP35, FSTL1, PRKAR1A, ERCC4, DCLRE1A, MMP20, CDKN1B, SOX2, NRAS, TAB3, PALB2, CUZD1, ASS1, CSF1R, MVP, TP63, ORAI1, KDR, DUOXA1, GSS, ATP6V1A, IKBKB, RPA1, HELQ, S100A9, SETD2, ARL6IP5, SMARCA2, KEAP1, SPINK7, HMGB1, RAB7A, EGLN3, CDC42, FAAP100, CASP9, CXCL8, TNFRSF12A, CIP2A, ACSS2, TRO, NR4A1, ATP1B1, BIN1, TGFB2, DKK1, SERPINB2, SLC7A11, GLI2, MT3, HOXD8, CDKN2C, FASN, SDHC, PDXP, HGF, VIM, S100A7, ABCA8, RECQL4, BAK1, CUEDC2, NAV3, NDUFA13, SLC40A1, CDK7, POLD1, MCM8, CLOCK, FANCD2, TEAD1, RPS4X, GCLM, DDB1, UIMC1, E2F7, SFN, RPA2, MNAT1, ATP7A, TGFBI, PCLAF, ITPR1, YWHAG, KISS1, DCLRE1B, KDM5A, SRPK2, CDH1, CASP2, PRDX3, PIK3CA, CCDC69, MMP2, HDAC4, PIK3R2, XRCC1, FAS, SLC39A4, AKR1C3, PDPK1, APAF1, IGF2R, GSR, AREG, TRIB2, RBM3, TMEM205, EIF4E, TIMELESS, GGNBP2, KRT5, FANCF, MGAT5, SMO, FOLR2, MSH3, DKK3, TAP1, ATP7B, MELK, AMBRA1, PRKCD, HSP90AB1, URI1, HBEGF, POSTN, IL1B, BCL2L2, USP37, EPHA2, PRKRA, NFE2L2, BAX, TOP1, SERPINB3, PROM1, XRCC5, DIAPH3, MGAT1, HOXB13, TNFRSF10A, POLD2, NTRK3, SUSD2, UGCG, CCN2, PAK5, ERCC1, GSTM4, RECQL, CHMP2B, ANXA4, NES, FANCC, RORC, PML, HROB, LIN28A, KAT8, CXCL12, JAG1, SLFN11, PTPN3, NEDD4, SLC31A1, ERCC6, CASP12, APC, CHUK, PTK2, MDM4, HMGB2, ALDH1A1, TLX3, IL7, CLDN4, EIF2S1, AKR1C1, PIM1, LRRC8D, PMAIP1, IL6, PIK3CG, PRKAB2, STK11, TOPBP1, AXL, NOS3, PRR13, MAL, HK2, GLS, G6PD, HTRA2, RUNX3, RBMS3, FBXO32, WFDC2, TLR4, TBX2, MAPK8, NACC1, PIM2, TRIM27, MAPK13, BRIP1, MAP1LC3B, VCAM1, CD24, FADD, CLN3, CARD10, BCL2, PRKAA1, NHERF1, APEX1, PIK3CB, LNPEP, UBE2T, BAP1, MDM2, COX17, TERT, XRCC4, POU5F1, BBC3, ARHGDIB, MRE11, ZEB2, HMOX1, EGLN1, ENPP2, TLK1, EGFR, AKR1B10, PCNA, RAB5C, GJA1, USP1, BID, ABCF2, BLM, ABCC5, TP53BP1, LCK, FGF2, LRRFIP1, FASLG, RFC1, TIPE2, BIRC2, SOX1, TRIP13, RAD51C, ID1, KAT5, TIMP2, SIK2, PFKFB3, NAPSA, IGF2, AQP2, DVL3, SOD2, MLH1, MEN1, FANCI, AMFR, BSG, MACC1, POLM, XBP1, GOLPH3L, PPARGC1B, PRKCA, E2F4, FAM168A, FOLR1, EIF2AK3, CAVIN3, BCL2L11, SPP1, PAQR3, PAPSS1, GSN, SOX9, AIFM1, TRIM65, FZD8, MIEN1, UCHL1, ANXA2, LTB4R2, MAPK3, ATF6, CHEK1, PNKP, FAU, DNMT1, ATP6V1B2, PDK1, ACTN4, FN1, HEY1, HDAC1, BMPR1A, ATRIP, RFC2, MAFG, TP53, MTRR, STAT5A, BRD9, KRT1, CCL5, ABHD2, METTL6, DUSP6, TRAF2, ANKRD1, BAD, BEX3, BECN1, MME, FUBP1, ENG, DCLRE1C, EZR, TNFRSF10B, GGT1, CASP14, ABCG2, DVL2, ARIH1, LIG4, XRCC6, NTS, GSTP1, SLC31A2, RPS6KB2, CLDN3, RPS6KA1, HOXB3, ILK, NF1, RGS10, RAB8A, GSK3B, CSF1, GPX4, NT5E, PSMB10, ADAM17, PSMB9, MET, EP300, ATF2, RPL36, EMX2, CXCL10, EMSY, CDKN1C, YBX1, PODXL, MTDH, TNF, CASP3, NFKB2, LMO4, ITGA5, CDK12, GABPA, WDR48, MT2A, ATR, FANCE, MAP3K5, STAT6, HOXA13, VHL, FOXC2, CHD4, CDKN1A, TGFB3, IL25, SPARC, BRCA1, ATP11B, CUL3, MAPK14, RNF2, IGF2BP1, POLH, FGF1, GADD45A, SIX1, SHC1, FH, ERCC8, YY1, ACTA2, POLQ, BIRC5, TGM3, ABCB5, JUNB, CLPTM1L, TXNL1, MMP7, ATG12, UBE2S, CLIC1, PRKDC, ERN1, IL11, GLI1, FLT4, AURKA, RHOJ, GAS6, MAP2K1, BIRC7, ZNF143, JUND, SLC2A1, BIRC3, PTGS2, ERCC2, DDR1, HSPB1, DAXX, NR1I2, SCRIB, SLC27A2, TXN, NOTCH1, PARK7, TOP2A, MAST1, MAP1LC3A, TGFBR1, FANCB, RBM17, EHD1, SAV1, YWHAQ, MTOR, ADAM10, ATP1A1, PARG, RASSF1, MCL1, MALT1, ARID1A, SIRT1, PMS2, ABCD2, KDM3A, ERCC5, SREBF2, SGK1, CCR9, PDGFRA, DAPK1, FANCL, EGR1, ATP6V1E1, STAT3, SLC19A1, MAP2K3, TET1, PER2, NID1, STK4, NPM1, SOX10, CFLAR, FGFR2, REV1, PPL, WWOX, RAD51B, SRSF2, RBBP8, PRSS1, FOXO3, CCNA2, CCND1, FOS, PARP1, CCL2, NTHL1, MUC16, KLF5, FAT1, MSLN, RELB, CASP7, ACVR1C, MUC1, JUN, UBR5, ATP6V0B, HIC1, CTNNA1, GADD45GIP1, COL3A1, CDH2, SLX4, HNF1B, FANCG, ATMIN, FOXO1, KLF4, RAB18, CD40, MAP2K4, YAP1, MSX1, XPA, IGF1R, EDNRA, YWHAH, SLC25A1, AKT1S1, SRPK1, CDC7, CDKN2A, CEBPB, FOSL1, DAPK3, DDB2, CAV1, H2AX, DYRK2, SLX1A, GREM1, ETS1, PDGFRB, PAXIP1, PGK1, BCL2A1, CD274, ICAM1, FOXM1, MMP10, SRC, SCAI, NFKB1, HSF1, PHB1, HSP90AA1, FANCA, PMEL, KIF20A, CD44, ABL1, PDK4, XRCC3, DACT1, SHCBP1, HOXA4, ERCC3, CAD, PPP2CA, CAPN1, ROR1, RAD54L, ITM2A, CASP8, TNFAIP8, STAT1, UVRAG, CDK4, PTGER3, NCOA3, UNG, NF2, DIRAS3, MYC, TIGAR, CDCP1, NOS1, KMT2C, LIN28B, RIPK1, FEN1, MAPK12, LATS1, MICU1, FOXP1, IFNG, WWTR1, NAP1L3, HDAC3, FAAP24, PTCH1, VDAC1, GSTM1, MBNL1, KMT2B, LAMTOR5, WWP2, PHGDH, MSH6, PINK1, ALKBH3, SDHD, NTSR1, PLK2, CPT2, BMI1, EZH2, TGM2, BOK, BMP4, GFRA1, POLD3, CHEK2, SAT1, SMARCE1, DICER1, SOX8, CRYAB, KRT10, TFAM, GPBP1, SRSF4, CLDN1, CAPNS1, PXN, LRRC8A, USP13, ERBB4, PBXIP1, MGMT, AKR1C2, ALDOA, LDLR, RIF1, RAD23B, SLC22A3, MZF1, PTAFR, NQO1, DYNLL1, NKX2-8, CCNE1, EIF3G, XPC, TXNRD1, CASP6, ITGB8, ABCB1, SMPD1, SFRP5, PBX1, S100B, LIG3, MUS81, BHLHE40, RAD51D, MAPK11, IKBKE, USP22, CDK2, DHFR, SACK1B, NOTCH3, ATG5, POLN, KIT, GPRC5A, FOSB, PLAA, ABCC2, KRT8, PDZK1, BIK, PGRMC1, SQSTM1, GSTK1, NANOG, CTNNB1, YTHDF1, MT-CO3, H6PD, ABCC4, SENP1, DUSP1, MAP3K1, RAD51, MMP19, KCNMA1, TP53INP1, PKM, C1QBP, HSPA1B, MAPK1, ABCC1, RIPK3, GDF15, LUC7L3, CASP4, CYP1B1, COX7A2, DDIT3, HECTD3, GCLC, ITGB5, ARNT, ZEB1, ST6GAL1, P4HB, ATG14, SLC1A5, BRCA2, PDIA3, S100A4, SLC46A1, ITGA6, L1CAM, HCFC1R1, RPS20, HSPD1, KRT18, TET2, RPL37, DERL1, VEGFA, COL6A3, CXCR4, EIF3A, LRP1, E2F2, PRKCB, UCP2, PLK1, SLC7A5, GPX3, ATG7, MAD2L2, GOLPH3, RADX, PAX2, FAP, CD8B, TPT1, KAT2B, COL1A1, REV3L, SESN1, NEDD8, SIRT3, PAK1, HOXB4, SMURF2, PPM1D, RAD50, DRAM1, XPO1, IL24, PDXK, EXO1, STAT5B, BCAT1, CD8A, LGALS3, TXNRD3, PDGFD, FLNA, SLCO1B3, YWHAZ, NEK11, MOAP1, NOS2, TIMP3, GNPTG, RPS7, AKT1, TIE1, ITGB1, IL1A, MUC5B, MSH2, CDC37, TMEM88, PRKG1, IGF1, MAPK9, HSPA5, CLU, ARID3B, HMGCR, IL17A, FANCM, AGR3, TGFBR2, NBN, ERBB2, ATP6V0D1, ATP6V1C1, TMEM98, RET, BNIP3, NUP62, GSTT1, RGS17, ALDH3A1, SMARCA4, KRAS, TUBB3, ABRAXAS2, BARD1, CUL4A, SMAD4, IRF1, CD55, STIM1, ATF4, RPSA, CBS, NEDD4L, TAB1, NOX5, IGF2BP3, RAC1, EME1, MITF, CLDN7, RRM2, EGF, CYP2E1, ADAM9, TNFSF10, ATF3, MUTYH, GLS2, GREB1, MYD88, PIWIL2, TOP3B, PTEN, COL11A1, MCM9, TFRC, NRP2, SERPINE1, EIF4G2, POLE3, TGFB1, TEAD3, TRAP1, RHOA, POLK, BAG3, RNASET2, ABCC3, ANXA3, DSG1, DDIAS, ZBTB7A, PIK3R1, BCL2L1, HOXB7

Column: Table5.XLSX-Supplemental_Table_S1-Unnamed_4
Caption: Click here for additional data file
Genes (929): ANXA4, S100B, ERN1, ARID3B, L1CAM, RUNX3, BAG3, CCL25, BNIP3, CLU, TPT1, KDR, GCLM, EME1, BMP4, MAP2K3, AKT1S1, POLD2, PINK1, PDGFD, RBMS3, REV3L, MAP3K7, BRCA2, IGF1R, BCL2L2, BCL2, PARG, SHCBP1, NFKB2, JUNB, CLPTM1L, COL6A3, ARNT, GSTT1, PDIA3, RECQL4, SRC, EXO1, S100A4, CLDN3, PDXP, PAPSS1, DAXX, LNPEP, FGF1, ALDH3A1, POLD1, LCK, SCRIB, IL25, ANXA2, RET, TRIM65, ROR1, RHOJ, GGNBP2, TFAM, ALDH1A1, E2F7, TP73, MNAT1, AKR1C3, NES, PPP2CA, TIPE2, CDKN2C, XIAP, RAB7A, YWHAH, CASP9, TMEM97, STAT3, FBXO32, PAXIP1, ERCC4, RAC1, BIK, FLNA, KDM3A, MDM4, PDXK, MUC5B, KRAS, ITM2A, GREM1, PRKAA1, CXCR4, ARHGDIB, MSH6, SLC22A2, SNAI2, PML, C1QBP, PRKAR1A, CIP2A, FGFR2, NKX2-8, NBN, GPX4, GLS, PTK2, MSLN, ABCG2, SERPINB3, PRKG1, SMPD1, SGK1, AIFM1, CDK5, ROR2, RAD51B, RGS10, RPS7, AMFR, DYNLL1, ADAM17, FASN, TEAD4, FOXO3, TXN, GFRA1, SLC39A4, IL7, TIMELESS, BIRC7, UBR5, SMURF2, FANCF, MAP3K1, YWHAZ, WWTR1, EMSY, EDNRA, GPBP1, IGF2BP3, RAD23B, TMEM205, SRSF4, HIC1, FADD, RBBP8, BMPR1A, ATP1B1, NPM1, TIE1, ATF4, FOLR1, NOTCH1, HTRA2, MAP2K1, CYP1B1, RPSA, RAD51, BSG, COL1A1, PDZK1, RAD50, NOS2, LRP1, SIX1, TIMP2, KCNMA1, GSTM4, NRP2, PHB1, PAQR3, FH, ERCC2, IL6R, UBE2S, WWOX, FANCG, PCLAF, CLOCK, XPC, MUC1, GSN, CDC42, GJA1, GSTK1, ABCC3, PLK1, RFC1, CUL4A, SAT1, AGR3, FEN1, RPL37, XPO1, H6PD, RRM2, COX17, IFNG, SLCO1B3, SOD2, FZD8, ENO1, TRIP13, PDGFRA, HCFC1R1, DAPK1, ABCD2, FUBP1, EIF2S1, METTL6, CXCL12, CHMP2B, DNMT1, PFKFB3, PARK7, DKK3, LRRC8D, ATP6V1E1, TNFAIP8, TOPBP1, IGF2BP1, HOXA13, HDAC4, ERCC8, CCNE1, KAT2B, FOSL1, PLAA, FAAP24, TNFRSF12A, TOP3A, FANCL, RPS4X, TEAD3, ABCB1, ORAI1, SDHD, BEX3, SPINK7, FAS, IKBKE, CHUK, NTS, EIF4G2, SLC2A1, MUC16, POLM, RFC2, MGMT, NOS1, HROB, MMP7, EMX2, BAP1, NEIL2, EIF4EBP1, PCNA, RAD51D, BRCA1, HOXB4, CEBPB, ATF6, LATS1, NRAS, MUTYH, IGF2, HIPK2, GGT1, XPA, PARP2, MELK, RELB, HIF1A, ATF3, KLF5, MMP2, BAD, FAT1, SRPK1, MMP20, TIGAR, XBP1, YWHAQ, HOXD8, NR4A1, ATF2, DSG1, CTNNA1, PPARGC1A, TP53INP1, ERCC5, TET1, SIRT1, SRSF2, CAV1, MTOR, CAD, PMAIP1, PPM1D, ATG12, GOLPH3, RNF2, BOK, ICAM1, SOD1, NF2, MET, GABPA, TRAP1, LRRFIP1, SHC1, CRYAB, MALT1, GSS, MT3, PIM2, BCAT1, GSTA1, MT-CO3, KRT1, MOAP1, BBC3, STAT5A, PPARGC1B, JUND, TGM2, POLE3, JAK2, TEAD1, PPP2R2A, MCL1, YAP1, FOSB, FANCA, PMS2, DKK1, MBNL1, ALDOA, ATP11B, PSMB10, RB1, UBE2T, NR1I2, ATP7B, RIF1, GCLC, PIM1, SLC1A5, KDM5A, ENPP2, STK4, ATR, EPCAM, MAPK3, TGFB2, CASP3, CD274, SRPK2, ERCC6, SERPINB2, ILK, KRT18, ARID1A, RAD54L, EP300, CASP2, ARIH1, MLH1, GLS2, PALB2, NEDD8, TNFRSF10B, SOX2, FANCB, ATP1A1, TRIM27, SOX9, POSTN, PALLD, CD40, CLDN7, HK2, SMARCA4, KISS1, SDHC, POU5F1, CDK7, SQSTM1, LAMTOR5, CDKN1C, HMGB2, ACTA2, TAP1, XRCC6, SLC22A3, MRE11, TGFBI, AKR1C2, MGAT1, P4HB, CCDC69, YBX1, VIM, MTRR, MSH3, ATG14, WWP2, BCL2A1, MT1A, RPS6KB2, ST6GAL1, NQO1, FOLR2, TLX3, MVP, LMO4, PIK3CG, ID1, RPA2, CCL2, SLC40A1, MAPK14, ENG, LIG4, ADAM10, CHD4, PIWIL2, NF1, SLX1A, REV1, RORC, ABCF2, BIRC5, DICER1, SNAI1, MEN1, TP63, MAD2L2, PRSS1, FGF2, EGFR, ITGB5, SOX1, ITGB6, XRCC2, SENP1, LDLR, NEDD4, EGLN1, CTNNB1, SMO, TGFBR2, ITGB1, PODXL, HBEGF, AREG, DAPK3, GSTP1, SLC25A1, BMI1, ERCC3, RAD52, BIN1, APEX1, USP35, TWIST1, LGALS3, PARP1, AATF, KEAP1, UGCG, SIK2, BAK1, NFKB1, FOS, HDAC1, CASP14, SFN, PSMB9, RPS6KB1, CD55, FOXM1, ACTN4, EIF2AK3, XRCC5, CUEDC2, CHEK1, USP37, ATP6V1A, GADD45A, CD8A, CYP2E1, GLI1, PDGFRB, VDAC1, XRCC3, SCAI, SMARCA2, AKT2, RAD51C, SLC27A2, HSPA1B, SREBF2, PPL, SLC22A1, FLT4, DUOXA1, HGF, MSH5, RBM17, ABHD2, USP1, HMGCR, MSH2, MAP2K4, VCAM1, PROM1, ANKRD1, MAP1LC3A, BAX, MME, TGM3, SPP1, PTCH1, FANCE, PRKAA2, FANCM, EZH2, TFRC, TOP3B, ZEB1, RGS17, PRKCB, SERPINE1, LTB4R2, CDKN2A, MMP19, MIEN1, SPARC, PGRMC1, RPA1, HOXB3, FASLG, CREB1, H2AX, JAG1, CAVIN3, ABCB5, DUSP1, NDUFA13, GSTM1, DCLRE1B, ASS1, PBX1, UVRAG, ARL6IP5, TP53, DACT1, IKBKB, XRCC1, SLC2A14, CDC7, RECQL, PRDX3, SOX8, CARD10, MAPK11, CUL3, NOX5, HSPA5, ERBB3, GAS6, ATMIN, HECTD3, NUP62, STAT1, TAB3, BRIP1, ATP6V1B2, CASP4, USP22, BID, NHERF1, BIRC3, ITGA6, BECN1, HSF1, TGFB1, FANCC, COL3A1, STK17A, BRD9, KMT2C, PGK1, SDHB, G6PD, RPS20, RAB8A, RPS6KA3, HNF1B, SLC3A2, CFLAR, APAF1, TXNRD2, E2F1, ABL1, MSX1, ABCC4, AKR1B10, RNASET2, STING1, MITF, PXN, ITGB8, CCNI, CDKN1B, FANCI, PDK4, AKT1, NAPSA, IL6, CASP6, IL24, CDK4, FAM168A, PRKDC, ADAM9, ATM, ETS1, AQP2, FAU, CASP7, ATG5, PTGS2, RIPK3, ERCC1, USP13, PER2, XRCC4, LIN28B, DVL3, CXCL10, CHEK2, EGR1, CD8B, BLM, ABCC5, ZNF143, NTSR1, PTGER3, CDK12, KRT5, BCL2L11, SLFN11, PAK1, DRAM1, DOK2, NAP1L3, FAN1, DERL1, STAT6, RADX, TMEM88, IGF2R, PRKAB2, MAP1LC3B, YY1, CDCP1, TXNL1, TLR4, TOP1, PDCD4, DDB2, RELA, HSP90AB1, RBM3, MZF1, MAPK13, EGF, TERT, MAL, EZR, TGFB3, WDR48, CDH1, IGF1, EIF3A, HSP90AA1, KMT2B, SLX4, MAST1, KLF4, DHFR, VHL, JUN, IL17A, DVL2, COX7A2, EHD1, MMP9, HSPB1, TMEM98, IL1B, SFRP5, CD44, MTDH, DDIT3, GNPTG, PMEL, POLH, BHLHE40, PDK1, PTEN, PRKCD, TNFSF10, SLC19A1, DCLRE1A, EIF3G, NFE2L2, HMOX1, COL11A1, MAPK8, ATP6V0D1, GOLPH3L, TBX2, HDAC3, APC, EPHA2, TAB1, SLC31A2, KIF20A, PKM, CASP8, ZBTB7A, CUZD1, DYRK2, LIN28A, TNFRSF10A, ERBB2, CPT2, CASP12, SESN1, FANCD2, GLI2, POLD3, CAPN1, CSF1R, GPRC5A, FOXO1, PIK3CB, TXNDC17, CDKN1A, MT2A, FAAP100, MACC1, RHOA, NANOG, FN1, IRF1, PTPN3, ATP7A, HEY1, PIK3R2, ACVR1C, SACK1B, NT5E, MUS81, CCR9, WFDC2, ATP6V0B, UCHL1, FAP, PRR13, CLN3, DUSP6, ANXA3, DDR1, MAPK9, AXL, PRKRA, DCLRE1C, PRKCA, STK11, ATP6V1C1, THBS1, GSR, LIG3, PIK3CA, KIT, TXNRD1, TRIB2, SLC7A11, TP53BP1, MYC, MAPK12, RASSF1, MICU1, HSPD1, SMAD4, PDPK1, SETD2, FOXP1, S100A9, ERBB4, GSK3B, SOX10, MAPK1, AMBRA1, RAB25, CCNA2, CSF1, TRO, YTHDF1, IL1A, TBCE, GADD45GIP1, ITGA5, CXCL8, NEDD4L, PLK2, SAV1, MAP3K5, CCN2, TNF, E2F4, CLIC1, SUSD2, HSPA1A, RPL36, EIF4E, BARD1, EGLN3, UIMC1, POLK, CAMK2D, TET2, PIK3R1, PAK5, PAX2, VEGFA, PRKAB1, RPS6KA1, TXNRD3, CD24, PHGDH, KRT8, ZEB2, MGAT5, HELQ, E2F2, DIRAS3, CDH2, POLB, LRRC8A, ATRIP, ABCC2, HOXA4, STIM1, CCND1, NOS3, NID1, PTAFR, CDK2, HMGB1, UCP2, XAF1, MYD88, ZNF93, NAV3, DIAPH3, TUBB3, TOP2A, KAT5, SLC46A1, MDM2, AKR1C1, GPX3, PEA15, NACC1, FOXC2, RAB5C, SLC31A1, BIRC2, STAT5B, HOXB13, PNKP, HOXB7, TRAF2, KRT10, FSTL1, DDIAS, PBXIP1, BCL2L1, NEK11, RIPK1, TGFBR1, MCM8, CCL5, ALKBH3, POLQ, ACSS2, YWHAG, ATG7, ABCC1, SMARCE1, TLK1, MCM9, NTHL1, IL22, MMP10, MAFG, DDB1, SIRT3, NTRK3, AURKA, S100A7, PGD, CD40LG, CBS, GREB1, GDF15, RAB18, POLN, LUC7L3, CLDN1, SOX17, SLC7A5, CLDN4, UNG, TIMP3, IL11, NCOA3, KAT8
